Paper: PMC10643363 (part 13 of 13)
Source: Rummagene, which extracts columns of genes from supplementary tables. Genes are given as human symbols even where the study used another organism, and not in the table's order.

Column: 41467_2023_43123_MOESM4_ESM.xlsx-Supplementary_Data_33-Unnamed_1
Caption: abstracts, as well as the NIH Molecular Imaging and Contrast Agent Database (MICAD) comprising 453**1**  Supplementary Data 1-37
Genes (1915): A1BG, A1CF, A2ML1, AADAC, ABAT, ABCA12, ABCA4, ABCA6, ABCA8, ABCA9, ABCB11, ABCG5, ABCG8, ACADL, ACADSB, ACE2, ACKR1, ACMSD, ACOT12, ACOX2, ACSF2, ACSL1, ACSM2A, ACSM2B, ACSM5, ACSS3, ACTA2, ACTC1, ACTG2, ACTL6B, ACY3, ADAM18, ADAM33, ADAMDEC1, ADAMTS19, ADAMTS20, ADAMTS5, ADAMTS8, ADAMTSL1, ADCY2, ADCY8, ADCYAP1, ADGRB3, ADGRD1, ADGRD2, ADGRF1, ADGRG7, ADGRV1, ADH1A, ADH1B, ADH1C, ADH4, ADH6, ADH7, ADIPOQ, AFM, AGBL1, AGMO, AGR2, AGRP, AGXT, AGXT2, AHSG, AICDA, AJAP1, AK5, AKR1B10, AKR1B15, AKR1C4, AKR1C8, AKR1D1, AKR7A3, ALAS1, ALDH1A2, ALDH1L1, ALDH3B2, ALDH6A1, ALDH8A1, ALDOB, ALKAL2, ALPI, ALPK2, ALPL, ALX1, AMDHD1, AMER3, AMN, AMPH, ANG, ANGPT4, ANGPTL1, ANGPTL3, ANGPTL4, ANGPTL6, ANGPTL7, ANGPTL8, ANK2, ANKRD1, ANKRD2, ANKRD34C, ANKS4B, ANLN, ANO3, ANXA10, ANXA13, AOC1, AOX1, AP1M2, APCDD1L, APELA, APLP1, APOA1, APOA2, APOA4, APOA5, APOB, APOC1, APOC2, APOC3, APOD, APOE, APOF, APOH, APOM, AQP2, AQP6, AQP7, AQP7B, AQP8, AQP9, ARFGEF3, ARG1, ARHGAP36, ARHGAP40, ARHGAP6, ARHGDIG, ARHGEF16, ARID3C, ARMC3, ARSF, AS3MT, ASB11, ASB15, ASB4, ASB5, ASF1B, ASIC2, ASPA, ASPDH, ASPG, ASPM, ASPN, ASPNAT, ATCAY, ATF5, ATOH8, ATP12A, ATP2B2, ATP2B3, ATP4A, ATP4B, ATP6V0A4, ATP6V0D2, ATP6V1B1, ATP6V1G3, ATP8A2, ATRNL1, AURKB, AZGP1, B3GNT3, B4GALNT2, B4GALNT4, BAAT, BAMBI, BANK1, BARX1, BBOX1, BDH1, BEND4, BEST2, BEST4, BEX1, BHLHE22, BHMT, BHMT2, BICC1, BICDL1, BICDL2, BIRC7, BLACAT1, BLK, BMP10, BMP3, BMP7, BMPER, BMPR1B, BNC2, BPI, BPIFB1, BPIFB2, BRINP3, BRIP1, BSND, BTLA, BUB1, BUB1B, C10orf67, C11orf86, C11orf87, C11orf96, C12orf56, C14orf180, C14orf39, C16orf89, C1QL3, C1QTNF7, C1QTNF9, C1orf116, C1orf210, C1orf87, C2, C2CD2, C3orf85, C4B, C4BPA, C4BPB, C4orf50, C4orf54, C5orf46, C6, C6orf15, C7, C8A, C8B, C9, CA10, CA5A, CA7, CA8, CACNA1H, CACNA1I, CACNG2, CACNG3, CADM2, CADM3, CADPS, CALB1, CALB2, CALCA, CALHM1, CALML3, CALML5, CALN1, CALY, CAMK1G, CAMK2A, CAMK2B, CAMK4, CAMKV, CAMSAP3, CAPN6, CAPNS2, CAPSL, CARTPT, CASQ2, CASR, CAVIN2, CBLIF, CBLN2, CBY2, CCBE1, CCDC160, CCDC170, CCDC196, CCDC92B, CCK, CCL14, CCL15, CCL16, CCL18, CCL19, CCL21, CCN3, CCN5, CCNB2, CCR7, CCR9, CD19, CD24, CD300LG, CD40LG, CD48, CD5L, CD70, CD79A, CD79B, CDC20, CDC25C, CDC42BPG, CDC45, CDC50B, CDC6, CDCA2, CDCA8, CDH12, CDH16, CDH18, CDH19, CDH2, CDH3, CDH9, CDHR5, CDK5R2, CDKN2A, CDO1, CDT1, CECR2, CEL, CELA1, CELF3, CELF4, CEND1, CENPA, CENPF, CENPU, CEP55, CERS3, CES1, CES3, CES5A, CFAP77, CFHR1, CFHR2, CFHR3, CFHR4, CFHR5, CFTR, CHAD, CHD5, CHD9NB, CHGA, CHGB, CHIA, CHIT1, CHP2, CHRDL1, CHRDL2, CHST4, CHST6, CHST9, CIDEA, CIDEC, CILP, CIMIP1, CIMIP2B, CIMIP6, CKAP2L, CKMT1A, CKMT1B, CLCA1, CLCA2, CLCA4, CLCNKA, CLCNKB, CLDN1, CLDN10, CLDN14, CLDN16, CLDN18, CLDN19, CLDN2, CLDN3, CLDN8, CLEC17A, CLEC1B, CLEC2L, CLEC3A, CLEC3B, CLEC4G, CLEC4M, CLGN, CLIC5, CLNK, CLRN1, CLRN3, CLSPN, CLTRN, CLU, CLVS2, CMA1, CMTM5, CNDP1, CNGB1, CNN1, CNNM1, CNTFR, CNTN1, CNTN3, CNTN5, CNTN6, CNTNAP2, COL10A1, COL11A1, COL14A1, COL17A1, COL23A1, COL26A1, COL3A1, COL4A3, COL4A4, COL4A6, COL7A1, COLEC10, COMP, COX6A2, COXFA4L2, CP, CPA2, CPB1, CPB2, CPLX2, CPN1, CPN2, CPNE6, CPNE7, CPS1, CR1, CRABP1, CRB3, CREB3L3, CREG2, CRHBP, CRIPTO, CRISP2, CRISP3, CRNN, CRYM, CSDC2, CSN1S1, CSN2, CST1, CST2, CST5, CTH, CTNNA2, CTNNA3, CTNND2, CTSG, CTSV, CTTNBP2, CTXN3, CTXND1, CUX2, CWH43, CXCL12, CXCL14, CXCR5, CYP11A1, CYP17A1, CYP1A1, CYP1A2, CYP21A2, CYP26A1, CYP27A1, CYP2A13, CYP2A6, CYP2A7, CYP2B6, CYP2C19, CYP2C8, CYP2C9, CYP2D6, CYP2E1, CYP2F1, CYP2W1, CYP39A1, CYP3A43, CYP3A5, CYP3A7, CYP4A22, CYP4B1, CYP4F11, CYP4F12, CYP4F22, CYP7A1, CYP8B1, CYS1, CYTL1, DACH2, DACT2, DACT3, DAO, DAPL1, DBH, DCAF12L2, DCN, DCSTAMP, DCXR, DDN, DEPDC1, DEPDC1B, DEPDC7, DES, DGAT2, DGKB, DHCR24, DHRS2, DIAPH3, DIO1, DIRAS1, DIRAS2, DISP2, DLGAP2, DLGAP5, DLK1, DLL3, DLX1, DLX4, DLX5, DLX6, DMBT1, DMGDH, DMRT2, DMRTA2, DNAH11, DNAI3, DNASE1L3, DNER, DNMT3L, DNTT, DOC2A, DPEP1, DPP10, DPP6, DPT, DPYS, DQX1, DSC3, DSG1, DSG3, DSP, DUSP9, DYNAP, E2F2, E2F7, E2F8, ECRG4, EDAR, EDN2, EDN3, EFHC2, EGF, EGR4, EHF, EHHADH, EIF4E1B, ELF3, ELF5, ELFN2, EMX1, EMX2, EN1, ENHO, ENPP3, ENPP5, ENPP6, ENPP7, EPB41L4B, EPCIP, EPHA10, EPHA6, EPHA7, EPN3, EPS8L3, ERBB4, ERVMER34-1, ESCO2, ESM1, ESPL1, ESRP1, ESRP2, ESRRB, ETNPPL, ETV4, EVA1A, EVPLL, EVX1, EXO1, EYA4, F10, F11, F12, F13B, F2, F9, FABP1, FABP4, FABP6, FABP7, FADS6, FAIM2, FAM107A, FAM111B, FAM131C, FAM135B, FAM151A, FAM153A, FAM163A, FAM163B, FAM177B, FAM180A, FAM216B, FAM3B, FAM3D, FAM81B, FAT2, FAXC, FBN2, FBN3, FBP1, FBP2, FBXL16, FBXL22, FBXO40, FCAMR, FCER2, FCN2, FCN3, FCRL1, FCRL2, FCRL3, FCRL4, FDX1, FDXR, FER1L6, FERMT1, FETUB, FEV, FEZF1, FGF10, FGF14, FGF19, FGF21, FGF7, FGF9, FGFBP1, FGFR4, FGFRL1, FGL1, FHL1, FHL5, FIGNL2, FILIP1, FLNC, FLRT3, FMN2, FMO1, FMO2, FMO3, FNDC5, FOXA1, FOXA2, FOXA3, FOXD3, FOXE1, FOXI1, FOXI2, FOXJ1, FOXL2, FOXL2NB, FOXM1, FOXN4, FOXP2, FOXQ1, FREM1, FREM2, FREM3, FRMD1, FRMD7, FRMPD4, FRRS1L, FSTL4, FSTL5, FTCD, FUT6, FUT9, FXYD1, FXYD2, FXYD4, FXYD6, FYB2, G0S2, G6PC1, GAD2, GADD45G, GADL1, GAL, GAL3ST3, GALM, GALNT14, GALNT17, GALNTL5, GALNTL6, GATA3, GATA5, GATA6, GBA3, GBP7, GCGR, GCKR, GCM1, GCOM1, GDA, GDF10, GDF2, GFRA1, GIPC2, GJB1, GJB2, GJB5, GJB6, GKN1, GKN2, GLB1L2, GLDC, GLDN, GLP2R, GLRA3, GLS2, GLT1D1, GLTPD2, GLYAT, GLYATL1, GML, GMNC, GNAO1, GNG4, GNGT1, GNMT, GP1BA, GP2, GPAM, GPC5, GPD1, GPIHBP1, GPLD1, GPM6A, GPR15, GPR158, GPR15LG, GPR22, GPR26, GPR52, GPR6, GPR82, GPR83, GPR87, GPR88, GPRC6A, GPRIN2, GPX2, GRB14, GREM1, GREM2, GRHL2, GRHL3, GRIK3, GRIK5, GSC, GSDMC, GSG1L2, GTSE1, GUCA2A, GUCA2B, GYG2, H2AC13, H2AC7, H2BC17, H2BC9, H3C8, HAL, HAMP, HAND1, HAND2, HAO1, HAO2, HAPLN1, HAPSTR2, HAVCR1, HBA1, HBA2, HBB, HCN1, HCN2, HECW1, HELT, HEPACAM, HEPACAM2, HFM1, HGD, HGFAC, HHATL, HHIP, HIPK4, HJURP, HJV, HLA-DOB, HLF, HMGA2, HMGCLL1, HMGCS2, HMMR, HMX2, HNF1A, HNF1B, HNF4A, HOOK1, HORMAD2, HOXA1, HOXA10, HOXA11, HOXA13, HOXA2, HOXA3, HOXA5, HOXA6, HOXA7, HOXB13, HOXB2, HOXB3, HOXB7, HOXC10, HOXC11, HOXC13, HOXC6, HOXC9, HOXD10, HOXD11, HOXD13, HOXD8, HOXD9, HPCAL4, HPD, HPGD, HPR, HPSE2, HPX, HRG, HS3ST4, HS6ST2, HS6ST3, HSD11B2, HSD17B13, HSD17B6, HSD3B2, HSF4, HSPB2, HSPB6, HSPB7, HUNK, IBSP, ICAM5, IDO2, IGF2BP1, IGF2BP3, IGFBP1, IGFBP2, IGFBPL1, IGFL1, IGLL5, IGSF10, IGSF9, IHH, IL22RA1, IL23R, IL27, IL33R, IL36G, IL36RN, IL7R, ILDR1, INA, INAVA, INHBA, INHBC, INMT, INPP5J, INS-IGF2, INSIG1, INSL5, INSM1, INSRR, IQANK1, IQGAP3, IQSEC3, IRAG2, IRX1, IRX2, IRX4, IRX5, IRX6, ISLR2, ITIH1, ITIH2, ITIH3, ITLN1, ITLN2, IVL, IYD, JAM2, JCHAIN, JPH2, JPH3, JPH4, KANK4, KCNA1, KCNA4, KCNB1, KCNB2, KCNC1, KCNC2, KCNE2, KCNG3, KCNH5, KCNH6, KCNJ1, KCNJ10, KCNJ13, KCNJ16, KCNJ3, KCNJ4, KCNK2, KCNMA1, KCNMB1, KCNN2, KCNQ1, KCNQ2, KCNQ5, KCNS2, KCNT1, KCNV1, KCTD16, KCTD8, KDF1, KHDRBS2, KHK, KIAA0319, KIAA0408, KIAA1210, KIF12, KIF14, KIF18B, KIF1A, KIF20A, KIF2C, KIF4A, KIF5A, KIFC1, KLB, KLF14, KLF17, KLHDC8A, KLHL1, KLHL14, KLHL4, KLK1, KLK15, KLK4, KLK5, KLK6, KLK7, KLK8, KLKB1, KLRG2, KMO, KNCN, KNG1, KNL1, KREMEN2, KRT222, KRTAP13-2, KRTAP4-1, KSR2, LAD1, LAMC2, LBP, LCAT, LCN10, LCN15, LCN6, LDB2, LDHD, LDLRAD1, LEAP2, LECT2, LEFTY2, LEMD1, LEP, LGALS12, LGI1, LGI2, LGI3, LGR5, LGSN, LHCGR, LHFPL3, LHFPL4, LHFPL5, LHX1, LHX2, LHX5, LHX9, LIMS2, LINGO2, LIPC, LIPF, LIPH, LIPM, LIX1, LMAN1L, LMO1, LMO3, LMOD1, LMX1B, LOC102723475, LOC107986837, LOC124903372, LONRF2, LPA, LPAR3, LRCOL1, LRFN2, LRFN5, LRP1B, LRRC14B, LRRC19, LRRC2, LRRC36, LRRC38, LRRC3B, LRRC7, LRRC8E, LRRN4, LRRN4CL, LRRTM1, LRRTM2, LRTM2, LSAMP, LSP1, LTA, LTB, LTF, LUM, LUZP2, LVRN, LY6D, LYPD3, LYPD6B, LYPD8, LYVE1, MAB21L1, MAB21L3, MAB21L4, MAEL, MAG, MAGEA11, MAGEA3, MAGEA4, MAGEA6, MAGED4B, MAL, MAL2, MAMDC2, MAP3K15, MAP6, MAP7D2, MAPK15, MAPK4, MARCHF11, MARCHF4, MARCO, MAS1, MASP1, MASP2, MAST1, MAT1A, MBL2, MCCD1, MCEMP1, MCF2, MCIDAS, MCM10, MCOLN2, MCOLN3, MELK, MEOX2, METTL24, MFAP4, MFAP5, MFSD2A, MFSD6L, MINAR1, MIOX, MKI67, MLIP, MLXIPL, MMRN1, MNX1, MOCOS, MOG, MOGAT2, MOGAT3, MORN5, MPP2, MPPED1, MRAP, MRGPRF, MROH2A, MS4A12, MS4A15, MSRB3, MST1, MT1E, MT1F, MT1G, MT1H, MT1M, MT1X, MT2A, MT3, MTCL1, MTTP, MTUS2, MUCL3, MYBL2, MYBPC3, MYEOV, MYL3, MYL9, MYLK, MYOC, MYOCD, MYOZ2, MYRIP, MYT1L, MYZAP, NAA11, NACAD, NALF1, NAP1L2, NAP1L3, NAPSA, NAT2, NAT8, NBPF19, NCAPG, NCAPH, NCR3, NDC80, NDN, NDNF, NDP, NDST3, NECAB1, NECTIN4, NEFL, NEFM, NEGR1, NEIL3, NEK2, NEU4, NEURL1, NEUROD2, NEUROD6, NGB, NGEF, NHERF4, NIBAN3, NKX1-2, NKX2-1, NKX2-5, NKX3-2, NKX6-1, NLGN1, NMU, NOL4, NOTUM, NOVA1, NPAS4, NPHS1, NPHS2, NPTX1, NPTX2, NPW, NR0B1, NR0B2, NR1H4, NR1I2, NR1I3, NR5A1, NRGN, NRK, NRXN1, NRXN3, NSG2, NTM, NTNG1, NTS, NUDT10, NUF2, NUGGC, NUPR2, NUSAP1, NWD2, NXPH2, NXPH3, NXPH4, NYAP2, OCA2, ODAM, OGDHL, OGN, OIP5, OIT3, OLFM3, OLFM4, OMD, OPALIN, OPCML, OPRPN, OR14I1, OR2A4, OR2B6, ORM2, OSTN, OTC, OTOP2, OTOP3, OTP, OTX1, OVCH2, OVOL1, OVOL2, OXGR1, PABPC1L2A, PABPC1L2B, PACSIN1, PADI3, PAGE4, PAH, PAK3, PAPPA2, PAPSS2, PAQR5, PASD1, PAX5, PAX7, PBK, PCARE, PCDH9, PCDHA1, PCDHA3, PCK1, PCK2, PCLAF, PCLO, PCOLCE2, PCP4, PCSK1N, PCSK2, PDE1A, PDIA2, PDILT, PDK4, PDLIM3, PDYN, PDZK1, PDZK1IP1, PDZRN3, PDZRN4, PEBP4, PEG3, PEX5L, PFKFB1, PGA3, PGA4, PGA5, PGC, PGLYRP2, PGLYRP3, PGM5, PHF24, PHOX2B, PHYHD1, PHYHIP, PHYHIPL, PI16, PIANP, PIGR, PIMREG, PIP, PIPOX, PIRT, PITX1, PITX2, PKHD1, PKHD1L1, PKIA, PKLR, PKMYT1, PKNOX2, PKP1, PKP3, PLA2G12B, PLA2G1B, PLA2G2A, PLA2G2D, PLA2G4F, PLAAT5, PLAC8, PLCB4, PLCXD3, PLD5, PLEK2, PLG, PLGLB2, PLIN1, PLIN4, PLN, PLP1, PLPP4, PLPPR1, PMP2, PNCK, PNMA5, PNMA6F, PNPLA5, PODN, POF1B, POLQ, PON1, PON3, POTEE, POTEF, POU2AF1, POU3F4, PPBP, PPP1R14A, PPP1R1A, PPP1R1B, PPP2R2C, PPP4R4, PRAME, PRAP1, PRCD, PRDM16, PRELP, PRG4, PRH2, PRIMA1, PRMT8, PRND, PROC, PRODH, PRODH2, PROK1, PROKR2, PROM2, PROZ, PRR15, PRR15L, PRR35, PRSS16, PRSS21, PRSS22, PRSS33, PRSS8, PRUNE2, PSAT1, PSG9, PSORS1C1, PTCHD1, PTER, PTGIS, PTH1R, PTH2R, PTHLH, PTPN5, PTPRD, PTPRN, PTPRN2, PTPRQ, PTPRR, PTPRT, PTTG1, PVALB, PWWP3B, PYDC1, PYY, PZP, RAB25, RAB38, RAB3C, RAD54L, RAET1L, RAG2, RAI2, RALYL, RANBP3L, RARRES2, RASAL1, RASD1, RASGRF1, RASL11B, RASL12, RBBP8NL, RBFOX1, RBFOX3, RBM24, RBM47, RBP4, RBP5, RBPMS2, RDH16, RDH8, RDM1, REEP2, REG3G, RELN, RERG, RERGL, RETN, RGN, RGS22, RGS4, RHBG, RHCG, RHEX, RHOH, RHOV, RIIAD1, RIMBP2, RIMS1, RIMS2, RIMS3, RIMS4, RIPK4, RNF128, RNF223, RNF43, RPRM, RPS6KA6, RS1, RSPO1, RSPO2, RSPO3, RTBDN, RTKN2, RTL4, RTN4RL1, RTP2, RTP3, RUMY3, RUMY4, RXFP1, RXFP2, RYR2, S100A2, S100A7, S100A7A, SAA1, SAA2, SAA2-SAA4, SAA4, SACK1A, SACK1B, SACK1C, SACK1D, SACK1H, SALL1, SALL3, SALL4, SAPCD2, SARDH, SBSN, SBSPON, SCARA5, SCG2, SCG3, SCG5, SCGB1A1, SCGB3A1, SCGN, SCN2A, SCN2B, SCN3B, SCN7A, SCNN1A, SCNN1B, SCNN1G, SCRG1, SCRT1, SCTR, SCUBE1, SDR16C5, SDS, SEC14L3, SEC14L4, SEL1L2, SEMA3B, SEMA3E, SEMG1, SEMG2, SEPTIN3, SERPINA10, SERPINA11, SERPINA4, SERPINA5, SERPINA6, SERPINA7, SERPINB13, SERPINB4, SERPINB5, SERPINC1, SERPIND1, SERTM1, SERTM2, SEZ6L, SFN, SFRP1, SFRP5, SFTA2, SFTPA2, SFTPB, SFTPC, SGCA, SGCG, SGIP1, SGO1, SH3GL2, SH3GL3, SH3RF2, SHANK1, SHD, SHH, SHISA3, SHISA8, SHISAL1, SHOC1, SHOX2, SI, SIAH3, SIGLEC11, SIGLEC8, SIM1, SIM2, SKA1, SKA3, SLAMF1, SLC10A1, SLC10A2, SLC12A1, SLC12A3, SLC12A5, SLC13A1, SLC13A2, SLC13A3, SLC13A5, SLC14A2, SLC17A1, SLC17A2, SLC17A3, SLC17A6, SLC17A7, SLC17A8, SLC19A3, SLC1A2, SLC1A6, SLC1A7, SLC22A1, SLC22A10, SLC22A11, SLC22A12, SLC22A25, SLC22A3, SLC22A31, SLC23A1, SLC24A2, SLC25A18, SLC25A47, SLC25A48, SLC26A3, SLC26A7, SLC27A2, SLC27A5, SLC27A6, SLC2A14, SLC30A10, SLC30A2, SLC30A3, SLC32A1, SLC34A1, SLC34A3, SLC35F3, SLC37A2, SLC38A3, SLC38A4, SLC38A8, SLC39A5, SLC3A1, SLC46A2, SLC47A2, SLC4A1, SLC4A3, SLC4A4, SLC4A9, SLC5A1, SLC5A10, SLC5A12, SLC5A8, SLC6A13, SLC6A15, SLC6A17, SLC6A18, SLC6A19, SLC6A5, SLC6A7, SLC7A13, SLC7A14, SLC7A2, SLC7A3, SLC7A4, SLC7A9, SLC8A2, SLC8A3, SLC9A2, SLC9A3, SLC9A4, SLCO1B3-SLCO1B7, SLIT1, SLIT2, SLITRK3, SLITRK4, SLPI, SMIM18, SMIM24, SMIM32, SMIM43, SMLR1, SMOC2, SMR3B, SMTNL2, SMYD1, SNAP25, SNAP91, SNCB, SNTG2, SOHLH1, SORBS1, SORCS1, SORCS2, SORCS3, SORD, SOST, SOSTDC1, SOWAHB, SOX14, SOX5, SPARCL1, SPDYC, SPHKAP, SPIB, SPINK1, SPMIP5, SPOCK3, SPON1, SPP2, SPRR1A, SPRR1B, SPRR2A, SPRR2D, SPRR2E, SPRR3, SPTB, SPTBN2, SPX, SRARP, SRCIN1, SRPX, SRRM4, SST, ST18, ST8SIA3, ST8SIA5, STAB2, STAC2, STAP1, STAR, STATH, STMN4, STRA6, STUM, STXBP5L, STYK1, SUCNR1, SULT2A1, SULT4A1, SUSD2, SV2B, SV2C, SVOP, SYCE1, SYN1, SYN2, SYNM, SYNPO2, SYNPR, SYT1, SYT10, SYT12, SYT13, SYT14, SYT4, SYT7, SYT9, SYTL5, TACSTD2, TAFA1, TAGLN, TAGLN3, TAT, TBR1, TBX15, TBX3, TCEAL2, TCEAL5, TCEAL7, TCERG1L, TCF21, TCF23, TCL1A, TCL1B, TDRD1, TEKT2, TENM1, TERB2, TESPA1, TEX15, TFAP2A, TFAP2B, TFCP2L1, TFF2, TFF3, TFR2, TGM3, TH, THRSP, TIMD4, TIMP4, TINAG, TIPE3, TLCD3B, TLR10, TLR8, TLX2, TM4SF5, TM6SF2, TMEFF2, TMEM100, TMEM130, TMEM132C, TMEM132D, TMEM151A, TMEM156, TMEM174, TMEM176A, TMEM207, TMEM213, TMEM215, TMEM235, TMEM238L, TMEM252, TMEM255A, TMEM35A, TMEM45B, TMEM52, TMEM52B, TMEM61, TMEM72, TMEM82, TMEM92, TMIGD1, TMPRSS11A, TMPRSS11B, TMPRSS11D, TMPRSS11E, TMPRSS11F, TMPRSS2, TMPRSS4, TMPRSS6, TNFAIP6, TNMD, TNNC1, TNNI1, TNNT2, TP63, TP73, TPD52L1, TPPP, TPPP2, TPX2, TRARG1, TRDN, TREH, TREML2, TRHDE, TRIM10, TRIM15, TRIM29, TRIM50, TRIM55, TRIM63, TROAP, TRPC4, TRPV5, TRPV6, TSPAN1, TST, TTC36, TTC6, TTK, TTPA, TUBAL3, TUBB4A, TUNAR, TYRP1, UBE2C, UBE2QL1, UCHL1, UCN2, UCP1, UGT1A1, UGT1A4, UGT1A6, UGT1A7, UGT1A8, UGT1A9, UGT2A1, UGT2A3, UGT2B10, UGT2B17, UGT2B4, UGT2B7, UGT3A1, UGT3A2, UHRF1, UMOD, UNC13A, UNC13C, UNC5A, UNC5D, UNC93A, UNCX, UPB1, UPK1B, UPK3B, UROC1, USH1C, USH1G, USH2A, VAT1L, VEPH1, VGLL1, VIL1, VIP, VIT, VPREB3, VSIG2, VSNL1, VSTM2A, VTCN1, VWA5B1, VWC2, WFDC2, WFIKKN2, WIF1, WNK4, WNT10A, WNT10B, WNT11, WNT2, WNT3A, WNT7B, WNT9B, WSCD2, WT1, WWC1, XKR4, XKR7, XPNPEP2, ZBTB16, ZCCHC12, ZDHHC19, ZG16, ZIC1, ZIC2, ZIC5, ZMAT4, ZNF208, ZNF280A, ZNF385B, ZNF676, ZNF804B, ZNF831, ZYG11A

Column: 41467_2023_43123_MOESM4_ESM.xlsx-Supplementary_Data_36-Unnamed_1; 41467_2023_43123_MOESM4_ESM.xlsx-Supplementary_Data_36-Unnamed_2; 41467_2023_43123_MOESM4_ESM.xlsx-Supplementary_Data_37-Unnamed_1; 41467_2023_43123_MOESM4_ESM.xlsx-Supplementary_Data_37-Unnamed_12
Caption: abstracts, as well as the NIH Molecular Imaging and Contrast Agent Database (MICAD) comprising 453**1**  Supplementary Data 1-37
Genes (18): APP, CHKA, CHKB, FAP, FOLH1, HK1, HK2, MAPT, PCYT1A, PCYT1B, SLC29A1, SLC29A2, SLC2A1, SLC5A7, SLC6A2, SLC7A5, SSTR2, TK1
